Paper: PMC8423755
Source: Rummagene, which extracts columns of genes from supplementary tables. Genes are given as human symbols even where the study used another organism, and not in the table's order.

Column: 41467_2021_25684_MOESM5_ESM.xlsx-Sheet1-Supplementary_Data_2
Caption: are downregulated by CARM1 knockout or XBP1 knockdown at the basal level (Supplementary Fig. **2**)  Supplementary Data 2
Genes (421): BIRC6 QSER1 PEG10 CCNA2 ACSL3 LEMD3 XRCC2 DCTPP1 PGAM5 SBNO1 GMNN HOXC8 UBE2N CLOCK SNRPD2 GINS1 MOB1A RRM2 POLR2L KREMEN2 TMEM183A MAML1 RIC8A DNAJA1 SLAIN2 RPL7A KIF20B AMD1 COMMD4 PLEKHG2 ATP5MF TNFAIP1 SLBP PRPF4 TOB2 NKTR HMGCR CNPY2 DHX9 UBAP2L TAF5 YIF1A COPS7B JKAMP ZNF367 RASSF3 TMEM138 EED DFFB CCDC106 HSPA8 HES1 TUBA1A SNRPE NDUFAF8 NDUFB3 SUPT16H HCFC1 FANCI ATP5PD NUDT16L1 LSM2 TBC1D4 ANAPC13 SKP2 M6PR VTI1B TPGS2 SNX3 HOXB4 INTS2 SACK1D RIN1 LAMTOR1 MAGI3 JUNB DIPK2A FBXO45 PGAM1 SQLE ZWINT COX6B1 LAMC1 ZNF219 LDHA PDK2 TSEN34 ABCF1 SPRED1 SLC12A2 OBI1 PLK4 FBXO5 CDKN2D TPM2 NAXE SLC35A4 HAUS8 CALM3 SOD1 CBX5 NDUFB10 GYS1 RBMXL1 FKBP3 MRPL34 CARNMT1 ERG28 ZNF576 DYNLL1 ZNF395 SLC37A4 MAT2A PURB ADNP SOCS3 INPP5A SRF SNRPG RBX1 SIX2 TUBA1B BCOR TRIP10 SPEN ITSN1 POLR1G POLR2A TUBB4B LRP10 TUBG1 ZNF668 HOXC9 DCLRE1B SUPT4H1 PTGES3 NASP BICD2 TUBA1C C5orf15 IER5 CLIC1 ATAD5 ZGRF1 FDPS EPHB4 PGP TMEM179B REPIN1 SLF1 HELZ SNRNP70 C2orf69 ACOX1 LBHD1 CCNF YWHAH ASH1L DACT3 MRPL51 ITGB1BP1 LSM4 VAMP8 PSMD3 CHAF1A IGF2BP1 FGFRL1 DSCC1 RBM12B NRARP TOMM40L BAZ2A MEPCE CDC25A ASF1B HDGF TCF19 TSEN54 ABHD17B ZNF143 LAMTOR5 NRM POLD3 HSP90AA1 CIP2A IMPA2 MAP2K3 ATP5MK HMOX2 TEAD2 SPRTN CDC26 CALM2 TMEM70 CBX1 FOXN2 G3BP1 KHDRBS1 SNRPC TK1 TMEM9B PRKCSH PEAK1 FAABTP POLA1 POU2F1 RPIA PPARGC1B TOMM6 NES EIF4A3 ZBTB4 ITGB3BP RHOF H2AZ1 SPINDOC NIN WDR76 SPAG5 ZNF672 TOP2A PDE4A BCL2L12 STUB1 MCM3 SNRPA1 CDCA8 PPP2R5D JUP PCBP1 SMAD5 ARHGDIA GRWD1 COXFA4 AURKA EIF1AD STIM2 UQCRH NUTF2 DNAJB9 CENPW OGDH S100A13 HSP90AB1 RALBP1 TRAF7 KIF18B FRYL HOXC6 THAP11 BIRC5 NDC1 AKAP1 YWHAG CDCA2 RAB1B NDRG3 SUFU INCENP LZTS2 SDHC SNRPD3 UQCC2 HIVEP2 RTL10 NDUFB4 TXNDC17 ID1 NUFIP2 CTSC EYA3 MICA GEMIN6 HSPA1B MRGBP PRC1 SH2B1 UBE2G1 CTSA TRERF1 TCF24 MINPP1 ASPM ADAMTS3 RITA1 VKORC1 ANKLE1 MYPOP RAD23A E2F3 TIMM21 HSPA5 RPS15 ATP5PO PCNA NEDD8 RUNDC1 UQCC6 CDKN2C H3-3A PASK H2AZ2 EIF4E2 WEE1 ADISSP PLEKHO2 ATP5MC1 PURA ZFP36L2 CUTA PHTF2 NPC2 HSPE1 APMAP ACAT2 BPTF SRSF2 PSMB5 ADI1 CORO1C KIAA1191 STARD7 PNKD CAP1 LRRC8A RPL38 ARPC5 RPL23 FADD NAA40 HMGB1 HS2ST1 DUSP7 TTL CKS2 POLE3 GUCD1 MRPL33 NUP85 MCM2 ZNFX1 BANF1 NOL11 HEXIM1 ANKRD17 ATOX1 RAB3D CCP110 TOMM7 GGH ARID2 TICRR UBAP2 DNAJB1 RIC8B EID1 NDUFB6 JMJD6 AHSA1 PLOD3 PPP1R9B DGCR2 ERCC6L IER2 B4GALNT1 RPS26 DTX4 ABI2 MVK GATAD2A CHD8 RAB8A TRMT112 PLEKHB2 PRDX1 GLO1 DCAF6 PIK3R2 PLAUR KBTBD6 HMGN3 MGST3 EMP3 CCND1 TIMCC SLC20A1 ATP5MG KMT2A SFPQ RPL23A MAD2L1 SLC39A1 SAC3D1 VCL CDIPT CCM2 MYH10 VMA22 ALDH1B1 STARD3NL CDK2 AGPAT5 RIF1 NUP62 PHF23 ARL3 DYNLT1 ING2 POLE2 DTL NAB2 GGCX CAND1 ZFP36L1 RAB3A IDI1 ATP5IF1 RABIF HSPH1 TUBB KPNA3

Column: 41467_2021_25684_MOESM5_ESM.xlsx-Sheet1-Unnamed_2
Caption: are downregulated by CARM1 knockout or XBP1 knockdown at the basal level (Supplementary Fig. **2**)  Supplementary Data 2
Genes (424): ASPM CDCA2 ATP5MC1 JUP DGCR2 MICA AGPAT5 RIF1 LRP10 EIF4E2 PLOD3 ID1 STARD7 EID1 STUB1 UBAP2L NIN COX6B1 NDUFB4 CCNA2 AKAP1 RBX1 CCP110 ARHGDIA ZBTB4 AMD1 NAA40 SNRPE DYNLL1 COMMD4 FANCI POU2F1 OBI1 CDC26 ANKLE1 EIF4A3 FDPS GUCD1 TUBA1B UBE2N RPIA PGAM1 NES HS2ST1 PRKCSH UBE2G1 ZGRF1 SNX3 NUP85 LAMTOR5 TOMM7 AURKA QSER1 MAML1 COXFA4 HES1 DTL ZNFX1 LZTS2 HSPA8 HAUS8 TOB2 PIP4K2B HSPH1 SRF PDE4A TOMM40L ASF1B FGFRL1 CBX5 ATAD5 IER5 NAXE SACK1D SQLE PCBP1 HELZ SPRTN CDK2 HMGCR HOXC6 DCAF6 HMGB1 TMEM9B CDCA8 KHDRBS1 B4GALNT1 NDC1 C5orf15 HOXB4 TUBB ANKRD17 POLE2 ITSN1 HIVEP2 DTX4 PHF23 PIK3R2 HEXIM1 ERCC6L ABCF1 MAD2L1 GGH PLEKHG2 MAGI3 H2AZ2 IDI1 RBM12B SH2B1 GRWD1 LEMD3 POLR1G RAB8A NRARP PURB TICRR RHOF DIPK2A TEAD2 TRMT112 POLR2A CORO1C SRSF2 PPP1R9B ZNF367 ARID2 NDRG3 CAND1 SOD1 CKS2 ZNF395 KIF20B FBXO45 SPRED1 ARL3 YIF1A TMEM183A NPC2 TNFAIP1 PSMD3 CENPW PSMB5 YWHAH FBXO5 EED PEAK1 WDR76 INPP5A SUFU DFFB CCM2 SUPT16H PCGF2 PPARGC1B RTL10 CCNF SUPT4H1 WEE1 SLBP H2AZ1 SNRPD3 RIC8A NUTF2 SIX2 NASP IMPA2 LAMTOR1 SLC39A1 PPP2R5D INTS2 NAB2 COPS7B VKORC1 PLK4 NKTR TBC1D4 ACSL3 TSEN54 SLF1 SLC20A1 AHSA1 RALBP1 TOP2A LDHA DHX9 CAP1 CARNMT1 CDKN2C SLAIN2 MEPCE PNKD DACT3 RIN1 FKBP3 G3BP1 KIF18B LAMC1 PURA BAHCC1 HOXC5 SDHC HOXC9 ABI2 BAZ2A ING2 TUBA1C ITGB1BP1 ITGB3BP ADISSP TRAF7 FRYL ZFP36L1 CTSC PTGES3 HDGF CDIPT TRIP10 RAB3A SOCS3 REPIN1 ARPC5 CALM3 RPL23A HMGN3 ATP5MF BCL2L12 NUDT16L1 GGCX CCND1 C2orf69 MRPL34 MCM3 NUP62 RABIF CHAF1A CHD8 RAB1B FOXN2 ACAT2 CCDC106 RPL23 PRPF4 ATOX1 YWHAG ADI1 SAC3D1 CLIC1 PGP JMJD6 TMEM70 RPS15 POLA1 CLOCK GLO1 STIM2 RBMXL1 TK1 NDUFB10 ADNP XRCC2 RPS26 MAP2K3 KREMEN2 DUSP7 PLEKHB2 SPEN S100A13 TRERF1 TTL PHTF2 HOXC8 NDUFAF8 APMAP VTI1B UQCRH RRM2 ZNF143 DCTPP1 TXNDC17 PLAUR ZNF668 TMEM179B FAABTP HSPE1 GINS1 ADAMTS3 RASSF3 POLD3 EPHB4 PLEKHO2 IGF2BP1 TMEM138 EIF1AD ATP5MK TIMM21 ZNF672 PRC1 DSCC1 NOL11 PEG10 ABHD17B CNPY2 FADD ALDH1B1 SPAG5 RPL38 MYH10 MGST3 CIP2A JUNB SNRNP70 TCF19 CUTA MCM2 GYS1 NRM THAP11 DNAJA1 TUBA1A BCOR ZWINT GMNN ATP5PD CDC25A TPGS2 SKP2 NDUFB3 HMOX2 TSEN34 HSPA5 EMP3 NDUFB6 PHOSPHO2-KLHL23 H3-3A TOMM6 MRPL33 ZNF576 POLE3 ZFP36L2 UQCC6 SLC12A2 TIMCC VMA22 PASK BIRC5 SPINDOC M6PR BPTF RITA1 LSM4 ATP5IF1 GEMIN6 MINPP1 HSP90AA1 MYPOP SNRPG CDKN2D ATP5MG BIRC6 HSPA1B TCF24 BICD2 ERG28 MAT2A PRDX1 TAF5 BANF1 TUBG1 STARD3NL SNRPA1 CALM2 MVK NEDD8 SBNO1 MOB1A HCFC1 TUBB4B DYNLT1 SNRPD2 VAMP8 TPM2 MRGBP RAB3D NUFIP2 KMT2A SNRPC ACOX1 KPNA3 RUNDC1 PDK2 VCL IER2 SMAD5 SLC35A4 ASH1L INCENP PCNA GATAD2A E2F3 LSM2 UBAP2 NBPF9 EYA3 SLC37A4 ZNF219 HSP90AB1 POLR2L ANAPC13 RIC8B CBX1 JKAMP DNAJB9 CTSA OGDH MRPL51 PGAM5 RAD23A DCLRE1B RPL7A DNAJB1 LRRC8A KBTBD6 ATP5PO KIAA1191

Column: 41467_2021_25684_MOESM4_ESM.xlsx-Sheet1-Supplementary_Data_1
Caption: We next sought to identify direct CARM**1**  Supplementary Data 1
Genes (353): FAR1 ABCF3 HSPA13 BRPF3 IFT172 EDEM3 MPV17L2 RNH1 MORF4L2 ERP44 SMAP1 PDHA1 ALDH6A1 EMC4 MAGT1 ORMDL1 MTRFR TPP2 DERL2 FNDC3B ARL6IP1 TMED10 SELENOK HSD17B4 EMSY TCAIM BUD31 STC2 MAN1A2 ZBTB7B SSR3 MFSD2A SPHK2 SERP1 ARMC1 SCFD1 SHCBP1 GARS1 RBM39 MSMO1 AKR1A1 B4GALT4 PABPN1 SLC25A46 STX5 LRIF1 SPCS2 RECQL TSC1 USP16 ARL1 TIAL1 GOLM2 NBAS SRP19 IDH3G SEL1L PBRM1 UBXN4 UBE2J1 ZNF526 NXPE3 SEC11C SHMT2 AP3M1 KDELR2 CHMP5 MYDGF ZRANB2 ARL5B PNP AIFM1 PKD2 ZNF248 CISD1 DDX50 NT5C2 WIPI1 SLC26A2 CSNK1A1 SDF4 MAD1L1 SLC50A1 TRAM1 HMGCS1 RBBP4 TOM1 RAB1A PUS7L AZI2 IFI27L1 CUL5 TMCO1 ACAD11 RAD21 CLCC1 TSLIG3A GALK2 NFX1 MPHOSPH8 ORC3 FBXO16 CYB561 GORASP2 ALG11 CEP57 SUPT7L TOMM70 HAGH GOLT1B CCDC150 EXOSC1 EFNA4 SPTY2D1 ACBD3 UFM1 AARSD1 ZWILCH MSTO1 CHPF2 AACS ANG TRPC4AP ARF4 AHI1 SRP72 CHMP2B RIOK2 GOLPH3L RTCA OSBP SLC39A7 SEC23IP OMA1 REXO2 MIA3 RGMB GBF1 SEC63 PSMD12 LTN1 PSMA5 ZBTB8A SDE2 RPS19BP1 GOPC RPN2 DNAJB9 SYVN1 ERCC5 IKBIP TMF1 CPAP SHC1 MZT1 RAB5A DHX57 FKBP14 PREB MRPS31 TMEM263 EIF5 EOLA1 DEDD2 TUT7 HEATR5A ZNF184 MTFR1 TMEM230 SLC35F6 LMAN1 PCYT1A MAP1A VCP GPR180 P3H1 EPRS1 CRELD2 BBIP1 MAP2K1 EIF4EBP1 BET1 TM2D2 TECR ATP6V1D FKBP10 CCNH TMED2 PER1 FTSJ1 SLC10A7 NANS ACOT13 RAB2A IK RTRAF ABHD10 B9D1 GOLGB1 CAMTA2 CCNO ZFAND2A PHF6 AP3S1 SARAF ANKHD1 NEU1 NUCB1 FNDC3A IFT20 SEC31A GABARAPL1 ATF2 IQGAP1 CCS FICD TMED9 SRP68 BCAT1 PSMA3 ERO1B TM9SF2 PPP2R5B SLC35D4 PPIP5K2 ACAT1 YME1L1 TMEM9 FOXRED1 MON1B THAP5 ATG13 RRBP1 P4HB CCNC LIN52 TPT1 ELP6 NQO2 RHOQ HDLBP TMEM39A PPP1R15A PAIP2B ERLEC1 CCNYL1 CAAP1 CDK2AP2 BTN3A2 DIAPH3 PPID EAF2 MBD4 MDM2 PIK3C2A SIAH2 HSPA5 NSD3 DNAJB11 GUK1 ASNS DNAJC10 ZW10 UTRN EDEM2 SLC3A2 AP1G1 YIPF5 GMPPB VMP1 GCC2 FBXO48 MTREX XRRA1 CETN2 FLNC COPB1 LRP1 SEC61B TUBD1 COPB2 CALU USO1 TSN PJA2 SUCO IRAK4 COPA BIRC2 SAR1A ARL4A LRRC59 RNF181 SEC23B PDIA5 MRC2 BLOC1S6 MYG1 RNASEH1 OS9 HSCB SLC30A5 UFL1 GOLGA2 TTC3 SLC35B1 DOLPP1 CFAP36 MGAT2 TIPRL DERL1 SNAPC3 PRDX6 SPEF2 MTX1 FRG1 NSDHL GOLGA4 ARID4A PDIA6 SLC33A1 MCUR1 HM13 ZKSCAN5 BORA TTC14 N4BP2 CRY1 TMEM50B CTR9 RPN1 NUCB2 SMIM14 SKIC3 ELMOD2 BTG3 MDH1 PLOD1 WARS1 ATF6 TXNDC12 DAD1 GOSR2 SLC35E1 RAP2A TMEM208 GRK4 RABAC1 PSMD14 TXNL1 SRP54 RHBDD3 TULP3

Column: 41467_2021_25684_MOESM4_ESM.xlsx-Sheet1-Unnamed_2
Caption: We next sought to identify direct CARM**1**  Supplementary Data 1
Genes (353): ZBTB7B PAIP2B GOPC ATF6 ABCF3 ANKHD1 UBE2J1 SAR1A SYVN1 AP1G1 NFX1 TMED9 BORCS8-MEF2B RHOQ SLC35F6 RECQL ANG TMCO1 BBIP1 MDH1 KDELR2 MBD4 USO1 SRP68 FICD ERLEC1 MTREX NSDHL SSR3 PSMA5 RAP2A ARL6IP1 HSPA5 PSMD12 SRSF8 ASNS ARID4A P4HB FOXRED1 ZKSCAN5 ERP44 MRPS31 GOLGA2 BTG3 GUK1 LRP1 RBM39 MTRFR MSTO1 RNH1 MON1B MDM2 ZRANB2 CDK2AP2 TMEM9 CPAP NUCB1 TSLIG3A SDE2 IKBIP MAP2K1 PIK3C2A AACS MAD1L1 PPP1R15A MAGT1 CCNYL1 BRPF3 GBF1 TSN MGAT2 RPN1 STX5 GOLPH3L CAMTA2 FNDC3A RNF181 SEC23B REXO2 FNDC3B PREB SEC61B RAB5A CISD1 SLC3A2 TMEM50B EDEM2 RAB2A SUCO CCDC150 SHC1 DHX57 IRAK4 EFNA4 TM9SF2 UBXN4 SRP54 EAF2 TMED10 VCP EPRS1 AP3M1 DAD1 WARS1 NXPE3 CYB561 EIF4EBP1 ARF4 PSMD14 SEC23IP FRG1 MSMO1 P3H1 RAB1A PCYT1A ACAT1 AKR1A1 SDF4 TOMM70 CCNC AZI2 TMEM263 MPV17L2 CLCC1 CCNO NQO2 SPEF2 MIA3 EIF5 ATF2 NT5C2 SEL1L PER1 NBAS NSD3 IQGAP1 RBBP4 BTN3A2 PUS7L SLC10A7 UTRN FTSJ1 GALK2 DERL1 TECR ABHD10 ALDH6A1 CRY1 HMGCS1 SPCS2 PBRM1 TTC3 TUT7 FBXO48 ORC3 MTFR1 PHF6 PRDX6 EDEM3 GORASP2 PDIA6 IFI27L1 ZBTB8A COPB2 SUPT7L DNAJB9 FAR1 HSCB TULP3 CALU TPP2 CETN2 ELP6 OS9 CHPF2 ELMOD2 TIPRL N4BP2 COPB1 SIAH2 BCL2L2-PABPN1 RIOK2 SRP72 TXNDC12 DEDD2 EMSY GOLM2 SMAP1 XRRA1 SEC63 TPT1 HSD17B4 RTCA SMIM14 FBXO16 ZNF184 EOLA1 B9D1 MRC2 OSBP RNASEH1 MCUR1 BET1 RPN2 SHMT2 PLOD1 PDIA5 SPTY2D1 YME1L1 TRAM1 GOLGA4 SLC35B1 HEATR5A PDHA1 BLOC1S6 BCAT1 MORF4L2 DIAPH3 HM13 B4GALT4 HDLBP MFSD2A TMF1 SEC22B LIN52 YIPF5 RHBDD3 DNAJB11 RGMB EXOSC1 CHMP5 PJA2 NUCB2 TMEM208 FKBP14 SHCBP1 RAD21 DDX50 ARL5B PSMA3 RPS19BP1 VMP1 ORMDL1 ZWILCH BUD31 RRBP1 TCAIM ATG13 AARSD1 ZW10 SLC35E1 LMAN1 BIRC2 CAAP1 AIFM1 CCS TIAL1 SEC11C COPA FLNC CEP57 HAGH MYG1 SLC30A5 CTR9 BORA SLC50A1 THAP5 ATP6V1D MPHOSPH8 ACBD3 PPIP5K2 IK PKD2 UFL1 FKBP10 SNAPC3 NEU1 CFAP36 SLC33A1 SLC39A7 HSPA13 EMC4 GOSR2 STC2 MTX1 ERCC5 WIPI1 TMEM39A ERO1B IFT172 AP3S1 SLC25A46 USP16 NANS DNAJC10 ACOT13 TRPC4AP MAN1A2 GOLGB1 CUL5 TM2D2 ZNF526 GOLT1B TMEM230 OMA1 ARL1 PPP2R5B TUBD1 ALG11 CSNK1A1 SLC35D4 SKIC3 LTN1 SELENOK SRP19 ZNF248 GPR180 MYDGF CCNH MZT1 RTRAF SARAF DERL2 TXNL1 AHI1 SCFD1 SLC26A2 ARMC1 GRK4 DOLPP1 IFT20 TMED2 RABAC1 TSC1 TOM1 ARL4A TTC14 ZFAND2A GCC2 SPHK2 LRIF1 CHMP2B SEC31A GABARAPL1 PPID PNP MAP1A CRELD2 LRRC59 UFM1 IDH3G GMPPB
